Paper: PMC8028707 (part 1 of 5)
Gene lists read by software from the paper's tables and supplementary files (Rummagene). Names were converted to human gene symbols, whatever the organism studied; row order is not kept.

Column: 12864_2021_7505_MOESM1_ESM.xlsx-Supp_T3_CSCA-Supplementary_Table_3
Caption: Post mortem PFC tissue samples were collected (in May 20**1**)  Additional file 1: Table S1. Gene-list of the different studies containing the total number of genes associated with aggressive behavior across gene sets. Table S2.:= Lists of Significant genes in human evolution (from Zanella et al. 2019). Table S3. Summary statistics per sample of the RNA-seq analysis of aggressive (Lidia breed) and non-aggressive (Wagyu breed) groups. Table S4. Gene list report on the 918 up-regulated and 278 down-regulated (0.1 ≤ Log2FC ≤ 0.1) sequences in the aggressive Lidia breed. Table S5. List of the significantly overrepresented Ingenuity Pathway Analysis (IPA) gene ontology terms for the three main family categories in the up and down-regulated genes in the aggressive group. Table S6. Regulatory network of genes differentially expressed (P-value ≤ 0.01 ) in up and down regulated differentially expressed genes (DEG) in the aggressive Lidia breed
Genes (1701): ABAT, ABCA13, ABCB4, ABHD14B, ABHD5, ABTB3, ACACA, ACADL, ACADM, ACBD3, ACER3, ACHE, ACSM2B, ACTA2, ACTN4, ADAM12, ADAM33, ADAMTS1, ADAMTS15, ADAMTS5, ADAMTSL3, ADAP1, ADAT2, ADCK2, ADCY3, ADCY9, ADCYAP1, ADCYAP1R1, ADD2, ADGRA2, ADGRL1, ADGRL2, ADHFE1, ADORA1, ADORA2A, ADORA2B, ADPRH, ADPRM, ADRA2B, ADRA2C, AFMID, AGBL1, AGL, AGPAT4, AGPS, AIMP1, AK3, AKNAD1, AKR1B1, ALAS1, ALAS2, ALCAM, ALDH1L1, ALDH2, ALDH5A1, ALDOA, ALG11, ALK, ALKAL2, ALOX5AP, ALX3, ALX4, AMN1, AMOTL2, AMZ1, AMZ2, ANAPC2, ANGEL1, ANK3, ANKFN1, ANKLE2, ANKMY2, ANKRD1, ANKRD10, ANKRD17, ANKRD24, ANKRD34C, ANLN, ANO2, ANTXR1, ANTXR2, ANXA5, ANXA6, ANXA9, AP1B1, AP1S2, AP1S3, APBA1, APBA2, APBB1, APBB2, APBB3, APH1A, APLP2, APP, APPBP2, ARC, ARF5, ARFGEF2, ARHGAP12, ARHGAP24, ARHGAP25, ARHGAP42, ARHGEF11, ARHGEF3, ARHGEF4, ARHGEF7, ARK2C, ARL5B, ARL6IP1, ARLN, ARMC5, ARMCX3, ARPC2, ARPC5L, ARPP19, ARRB2, ARRDC3, ASAH2, ASAH2B, ASCC1, ASCC2, ASF1A, ASIC2, ASIC3, ASPA, ASPNAT, ASXL1, ATF6B, ATG13, ATM, ATN1, ATP11A, ATP13A2, ATP1A1, ATP1A3, ATP1B2, ATP2B4, ATP5F1A, ATP5IF1, ATP5MC2, ATP6AP2, ATP6V0A1, ATP6V0C, ATXN7L3, ATXN7L3B, AVPR1A, AVPR1B, B2M, B3GAT1, B4GALNT1, BAK1, BARD1, BATF, BATF3, BAZ2B, BCAN, BCAT1, BCL2L1, BCL9L, BDNF, BEGAIN, BEST1, BICC1, BIN1, BKGD, BLVRB, BOLA3, BPIFB1, BRCC3, BRD7, BRD9, BRINP1, BSCL2, BTBD1, BTC, BTG2, BTG3, BTNL9, C12orf71, C16orf78, C1QB, C1orf53, C1orf87, C2, C2orf68, C5orf22, C8orf76, C9orf43, CACNA1B, CACNA1E, CACNA2D1, CACNB2, CACNB3, CACNB4, CACUL1, CADM1, CALM2, CALR, CAMK1, CAMK2A, CAMK2D, CAMKV, CAMTA1, CAND1, CAPRIN1, CAPZA3, CARD9, CASK, CASP9, CASS4, CBLN1, CBX5, CBY1, CBY2, CCDC122, CCDC13, CCDC166, CCDC171, CCDC184, CCDC197, CCDC28B, CCDC61, CCDC62, CCL25, CCNB1IP1, CCND1, CCNG2, CD14, CD200R1L, CD38, CD55, CD58, CDC14A, CDC14B, CDC42BPB, CDCA8, CDH13, CDH17, CDH4, CDH6, CDH8, CDK14, CDK16, CDK17, CDK2, CDK4, CDK5R1, CDKN1A, CDON, CDYL2, CEBPZOS, CENPC, CENPK, CENPT, CENPW, CEP152, CERS1, CFAP221, CFAP36, CFAP65, CFAP68, CHCHD10, CHD3, CHD5, CHGA, CHMP2B, CHMP4B, CHST10, CHST12, CHSY3, CIMIP6, CIPC, CISD2, CIT, CKLF, CLCN3, CLDN10, CLIC4, CLSTN2, CLTA, CLTB, CNEP1R1, CNGA2, CNMD, CNR1, CNTFR, CNTN4, CNTNAP2, COA5, COL13A1, COL24A1, COL4A1, COL9A1, COPS7A, COPS7B, COQ10B, COQ2, CORO1B, COX19, COX4I2, COX5B, CPA2, CPLX1, CPNE6, CPNE9, CPOX, CPSF4, CPSF4L, CRHBP, CRHR1, CRHR2, CRIM1, CRISPLD1, CROCC, CRTC1, CRY2, CRYBG2, CSE1L, CSMD1, CSNK1A1L, CSNK1G2, CSPG5, CSRP2, CTAGE1, CTAGE15, CTAGE4, CTAGE6, CTAGE8, CTAGE9, CTBP1, CTBP2, CTDSP1, CTNNB1, CTNND2, CTXN1, CUL4B, CWC22, CXorf38, CYB5D2, CYB5R4, CYFIP1, CYFIP2, CYP19A1, CYP4F12, CYP4X1, CYP51A1, CYRIB, CYYR1, DACT2, DBH, DBNDD1, DCAF13, DCAKD, DCN, DCX, DDX19A, DDX27, DDX3X, DDX3Y, DEAF1, DECR1, DENND1A, DENND2B, DENND2D, DENND5B, DENND6A, DEPP1, DGKE, DGKG, DHFR, DHFR2, DHX33, DHX58, DIMT1, DISC1, DLEU7, DLG1, DLGAP3, DLX6, DMPK, DNAH14, DNAJB1, DNAJB12, DNAJB2, DNAJB5, DNAJC15, DNAJC5, DNAJC5B, DOCK1, DOCK3, DORIP1, DPAGT1, DPH6, DPH7, DPM2, DPP10, DPP4, DPP7, DPP8, DPY19L4, DRC8, DRD2, DROSHA, DTL, DUSP1, DUSP18, DUSP26, DUSP7, DYNC1H1, DYRK1A, ECI2, ECM1, EDEM2, EDEM3, EEF1A2, EEF2, EFCAB10, EFHD2, EFNA1, EFTUD2, EGR3, EHBP1L1, EHMT1, EHMT2, EI24, EID2, EIF2S3, EIF3D, EIF4A1, EIF4E2, ELMOD1, ELOVL5, ELOVL6, ELP4, ELP6, EMC10, EMC8, EN2, ENC1, ENO1, ENPEP, ENTPD1, ENTPD5, ENTREP2, EPB41L2, EPHX1, EPN1, EPN2, EPS15, ERBB2, ERBB4, ERG, ERLIN1, ERP29, ESCO1, ESR1, ESR2, ESRRG, ESS2, ETAA1, ETV3, ETV3L, ETV5, EVA1B, EVC2, EXOC1, EXOC2, EXOC6, EYA1, EYA2, EZR, F2R, FAH, FAM13C, FAM168B, FAM181B, FAM216B, FANCE, FASTKD4, FBN1, FBXL3, FBXL5, FBXL6, FBXO10, FECH, FEM1C, FERMT3, FEV, FGF14, FGF7, FGFBP1, FGFR1, FHAD1, FHIP1B, FHIP2A, FHIT, FHL5, FIG4, FILIP1L, FIZ1, FKBP11, FKBP14, FKBP4, FKBP5, FLRT1, FLRT2, FMN1, FMN2, FMO2, FMR1, FNDC10, FNDC3B, FNTB, FOCAD, FOXK2, FOXP1, FOXP2, FOXQ1, FOXS1, FRMD5, FRMD6, FRMD8, FRRS1L, FRZB, FSTL4, FSTL5, FTO, FTSJ1, FURIN, FUS, FUT2, FXYD5, FYN, FZD2, GABARAP, GABBR1, GABRG1, GAD2, GAL3ST1, GAL3ST4, GALC, GALNT13, GALNT2, GAN, GANC, GATAD1, GATB, GATC, GBA3, GCA, GCN1, GDAP1, GDF1, GDI1, GDNF, GFM2, GFPT2, GGA2, GGT7, GHRH, GIPC1, GJA1, GJB1, GJB2, GLCCI1, GLDC, GLIS1, GLO1, GLRA2, GLRA3, GLRX3, GMNN, GMPPB, GNAI2, GNAO1, GNAS, GNG7, GNG8, GNL3L, GNPDA1, GNPDA2, GNPTG, GNS, GOLGA7B, GPATCH1, GPC1, GPC2, GPC5, GPKOW, GPM6A, GPR137C, GPR22, GPRC5B, GPRIN1, GPT, GPX2, GRIA1, GRIA3, GRID1, GRIK3, GRIK5, GRIN1, GRIN2D, GRK2, GRK3, GRN, GSK3A, GSR, GSTP1, GTF2A1, GTF3C1, GTF3C5, GTPBP4, GYS1, H2AC8, H3-3A, HACD4, HBA1, HBA2, HBB, HBD, HCFC1, HDAC3, HDAC4, HECA, HERC2, HERC4, HERPUD2, HES5, HEXIM1, HEXIM2, HGF, HHATL, HIBCH, HIPK3, HK1, HLA-A, HLA-B, HLA-C, HLA-DMA, HLA-DMB, HLA-E, HLA-F, HLA-G, HLTF, HLX, HMGA2, HMOX2, HMX3, HNRNPAB, HNRNPF, HOMER1, HOMEZ, HPCAL1, HPDL, HPS3, HRAS, HS3ST3A1, HSD17B10, HSDL1, HSF1, HSPA13, HSPA9, HSPE1, HTR1B, HTR2C, HTR7, HTRA3, HTT, HYOU1, IARS1, ICAM5, IDS, IFRD1, IFT74, IGF1, IGF1R, IGF2, IKBKG, IL13RA2, IL17RA, IL6ST, ILDR2, ILK, ILKAP, IMMP1L, IMMT, INA, INAFM1, INMT, INPP4A, INPP4B, INPP5B, INPP5E, INPP5F, INSIG1, INSYN1, INTS10, INTS14, INTS8, IPCEF1, IQCF3, IREB2, ISM1, IST1, ITCH, ITGA8, ITK, ITPK1, IVD, IYD, JAZF1, JUN, KAZN, KCNAB2, KCNC2, KCNC4, KCND1, KCNG1, KCNJ10, KCNJ3, KCNJ6, KCNK1, KCNMA1, KCNN3, KCNQ1, KCNQ4, KCNT1, KDM4C, KDM5C, KIAA0753, KIF11, KIF2A, KIRREL3, KIT, KIZ, KLHL1, KLHL22, KLHL33, KLRG1, KPNA5, KRT73, KRTAP11-1, KSR2, LAMA2, LAMA3, LAMB2, LAMB3, LAMTOR1, LARP1, LARP7, LCA5, LCOR, LDAF1, LDB2, LDB3, LEPR, LGALS9, LGALS9B, LGALS9C, LGI2, LGR4, LHCGR, LIG1, LIN28B, LIN54, LINGO2, LIPA, LMAN2L, LMBR1L, LMTK2, LNP1, LNX2, LONP2, LRATD2, LRCH1, LRP11, LRP12, LRP2, LRRC20, LRRC32, LRRC4C, LRRC57, LRRC7, LRRC8A, LRRC8D, LRRIQ3, LRWD1, LSAMP, LSM14A, LXN, LY86, LYRM2, LYZL6, MACROD1, MACROD2, MAF, MALL, MAN1B1, MAN2A1, MANBA, MAOA, MAP10, MAP1LC3A, MAP1LC3B2, MAP3K1, MAP3K2, MAP3K5, MAP3K9, MAP4, MAP4K2, MAP6, MAP7, MAPK3, MAPK7, MAPK8, MAPK8IP1, MAPK8IP2, MAPK8IP3, MAPRE2, MAPT, MARCHF10, MARCHF8, MARCKS, MARK2, MATN2, MAZ, MBD3, MBD5, MBIP, MBNL2, MBOAT1, MC5R, MCFD2, MCHR1, MCPH1, MCU, MECOM, MECP2, MED12, MED21, MED25, MED8, MEDAG, MEGF11, MEGF6, MEGF8, METTL13, METTL8, METTL9, MFF, MFN2, MFNG, MFSD6, MFSD8, MGAT1, MGAT5B, MIA2, MICAL2, MID2, MIMS2, MINDY3, MIS12, MISO1, MITF, MLF1, MLLT10, MLN, MMAB, MME, MOB3B, MORN2, MOSMO, MPDZ, MPPED1, MPZL2, MRAS, MRC1, MRPL19, MRPL38, MTDH, MTRR, MTX3, MYCN, MYEF2, MYH10, MYLK2, MYRIP, MYSM1, NAAA, NAB2, NACC1, NACC2, NAGLU, NAGS, NALF1, NAMPT, NARF, NCAM1, NCDN, NDRG4, NDST1, NDUFAF8, NDUFB11, NECTIN1, NEK11, NEK3, NELFA, NELFE, NEMP1, NEO1, NEURL4, NEUROD1, NFATC4, NFE2L2, NFKB1, NFKBIB, NFKBID, NGLY1, NGRN, NINJ2, NIPBL, NLGN1, NLGN2, NLRX1, NME5, NMNAT1, NMRAL1, NMRK1, NNAT, NOP14, NOP53, NOS1, NPAS4, NPTXR, NPY1R, NR1D1, NR2E1, NR5A1, NRG1, NRP1, NRSN1, NRXN1, NSDHL, NSF, NSUN2, NUCKS1, NUDCD1, NUDT1, NUDT10, NUDT11, NUDT15, NUDT19, NUP160, NUP35, NUPR1, OCIAD1, OCIAD2, OFD1, OLFM1, ONECUT1, ONECUT3, OR14J1, OR2AG2, OR2B3, OR2J2, OR2J3, OR2W1, OSBP, OSBPL11, OSBPL8, OSMR, OTUB2, OTUD7A, OVGP1, OXT, OXTR, P3H4, PACRG, PACS1, PAFAH1B3, PAFAH2, PAH, PAK1, PAK3, PAK4, PAK5, PAK6, PAMR1, PAPSS1, PARD6G, PARK7, PARM1, PARVA, PATJ, PBX2, PCBP4, PCDH19, PCDH20, PCDH7, PCDHB11, PCDHB12, PCDHB14, PCF11, PCNX1, PCNX3, PCSK2, PCSK5, PDCD4, PDCD6IP, PDCL3, PDE1C, PDE2A, PDE4B, PDE4D, PDGFA, PDK1, PDK4, PDLIM4, PDSS2, PEG3, PELI2, PENK, PEX1, PEX14, PEX5L, PFAS, PFDN1, PFDN2, PFKL, PFKM, PGBD5, PGCKA1, PGS1, PHACTR3, PHKG2, PHLPP1, PHYH, PHYHD1, PI4KA, PI4KB, PIAS3, PIEZO2, PIK3R1, PIK3R2, PIP4K2B, PITPNM3, PITRM1, PJA2, PKDREJ, PKIB, PLA2G10, PLA2G2D, PLA2G6, PLAA, PLAAT3, PLAT, PLB1, PLCH2, PLD6, PLEK, PLEKHA8, PLEKHB1, PLOD2, PLXDC1, PLXNB3, PLXNC1, PMAIP1, PMCH, PMEPA1, PMM1, PMPCB, PNLIP, PNLIPRP1, PNOC, PNRC2, POC1A, PODXL, POLR2A, POLR2C, POLR3D, POLR3H, POR, POT1, POU3F1, PPARA, PPP1R13B, PPP1R14C, PPP1R16B, PPP1R21, PPP1R26, PPP1R37, PPP1R3C, PPP1R42, PPP1R9A, PPP2R1A, PPP2R2B, PPP2R2C, PPT2, PRDM15, PRDM16, PRELID3A, PRICKLE1, PRKAA2, PRKACA, PRKCG, PRKCZ, PRKN, PRM1, PRNP, PROM1, PRPF8, PRRG2, PRSS2, PRXL2A, PSAP, PSD3, PSMC5, PSMD11, PSMD14, PSMD7, PSME1, PSME4, PSMG4, PTGDR, PTGER1, PTGER4, PTGR3, PTGS2, PTH1R, PTMS, PTPN2, PTPN23, PTPRS, PUS7, PUS7L, PYGB, PYGL, RAB11B, RAB11FIP5, RAB31, RAB3A, RAB3GAP2, RAB3IL1, RAB6A, RAB6C, RABEP2, RABGAP1L, RABGEF1, RAI1, RANBP9, RAPGEF2, RAPGEF4, RARB, RARRES1, RASGEF1C, RASSF3, RB1, RBFA, RBFOX1, RBFOX3, RBIS, RBM10, RBM45, RBMS3, RCBTB2, RCN1, RDH13, RDH14, RECK, REEP1, REEP2, RELB, REPIN1, RET, RGMB, RGS17, RGS19, RHBDD3, RHBDF1, RHBDL1, RHBDL3, RHNO1, RHOBTB3, RICTOR, RIDA, RIMBP2, RIOK3, RIOX1, RIPK1, RIPOR1, RIPOR2, RLIG1, RNASE2, RNASE3, RNF121, RNF139, RNF145, RNF181, RNF207, RNF216, RNF43, RNF5, RNPEP, ROBO1, ROPN1L, RPH3A, RPL13A, RPL18A, RPL26, RPL28, RPL29, RPL36AL, RPL5, RPLP2, RPRD1A, RPRD1B, RPS14, RPS6KA3, RPS9, RPTN, RREB1, RRP15, RSPO1, RSRC1, RTCA, RTEL1, RTF1, RUNX1T1, RWDD3, RYR3, S100A13, S100A5, S1PR1, SAMD9, SARAF, SASH1, SAT2, SATB2, SAXO1, SBK1, SBSN, SBSPON, SCAF1, SCAMP2, SCARA5, SCD, SCGN, SCN2A, SCN3B, SCNM1, SCNN1G, SCP2D1, SCYL2, SDC1, SDC4, SDCBP, SDCCAG8, SDF2L1, SEC31A, SEC61B, SEL1L3, SELENOH, SELPLG, SEMA3A, SEMA4B, SEMA6B, SEPTIN4, SERBP1, SERINC2, SERPINA3, SERPINB6, SERPINB9, SERPINH1, SERPINI1, SETMAR, SF1, SF3A1, SFT2D2, SGTA, SH2D4A, SH3GL2, SH3GLB1, SHANK1, SHC4, SHE, SHISA4, SHOC2, SHTN1, SIAH1, SIRPA, SIRPB1, SIRPG, SIRT6, SLAIN2, SLC12A6, SLC13A3, SLC15A2, SLC15A4, SLC16A7, SLC17A8, SLC1A2, SLC20A2, SLC22A2, SLC24A2, SLC25A12, SLC25A23, SLC25A42, SLC25A48, SLC30A9, SLC35F1, SLC35G1, SLC39A6, SLC41A2, SLC44A2, SLC48A1, SLC4A8, SLC52A2, SLC5A6, SLC6A1, SLC6A17, SLC6A3, SLC6A4, SLC6A7, SLC6A8, SLC7A14, SLC7A6OS, SLFN11, SLFN13, SMAD1, SMAD6, SMARCA2, SMARCD2, SMCR8, SMOX, SMS, SMYD1, SNAP25, SNAP91, SNAPC3, SND1, SNX1, SNX29, SNX7, SNX9, SOCS2, SORT1, SOX17, SOX5, SP100, SPAG6, SPARC, SPAST, SPATA24, SPATA31E1, SPATA7, SPIN4, SPINK2, SPIRE1, SPMIP8, SPON1, SPOP, SPPL2B, SPR, SPRED2, SPTAN1, SPTBN2, SRD5A1, SREK1IP1, SRGAP3, SRP9, SRPK2, SS18L1, SS18L2, SSBP1, SSBP2, SSPN, SST, ST3GAL5, ST6GAL2, ST7, ST8SIA2, STAMBP, STARD3, STARD7, STAT5B, STAU1, STIP1, STK32A, STK38L, STK39, STRADA, STRADB, STRN3, STUM, STX17, STX5, STXBP1, SUCO, SULF1, SUPT3H, SUPT5H, SVOPL, SYDE1, SYN1, SYP, SYT11, SYT14, SYT16, SYT17, SYT3, SYT5, SYT7, TAF1B, TAF2, TAF4B, TAFA1, TAFA4, TAGLN, TANK, TAP1, TARBP2, TARDBP, TAS2R1, TBC1D7, TBC1D8, TBC1D9B, TBCEL, TBKBP1, TBP, TBX1, TBX20, TBXT, TCEA1, TCEA2, TCF25, TCTN3, TDP2, TDRD10, TEAD1, TEX264, TFPI, TGFB1I1, TGFBR3, THAP11, THOP1, THRAP3, TIAM2, TIGAR, TIMP3, TIPE2, TLCD5, TLE6, TLN2, TLR1, TLR9, TMBIM6, TMCC2, TMCO1, TMEM119, TMEM121B, TMEM127, TMEM132B, TMEM132D, TMEM14B, TMEM14C, TMEM163, TMEM181, TMEM231, TMEM240, TMEM47, TMEM51, TMEM98, TMX3, TNFRSF1A, TNFRSF1B, TNIP1, TNS2, TOMM34, TOP3B, TOPORS, TOR1AIP1, TOR1AIP2, TOX, TP53, TP53I11, TPD52L1, TPH2, TPPP, TPX2, TRAF2, TRAF3, TRAK2, TRHDE, TRHR, TRIB1, TRIM11, TRIM27, TRIM3, TRIM36, TRIM40, TRIM46, TRIM48, TRNP1, TRPC6, TRPT1, TRPV2, TSC2, TSHR, TSPAN11, TSPAN7, TST, TTC19, TTC27, TTC3, TTC7A, TTC7B, TTI2, TTLL12, TTYH1, TUBG1, TUSC3, TXNDC16, TXNRD1, UACA, UAP1L1, UBC, UBE2A, UBE2H, UBE2K, UBE2QL1, UBE2V2, UBE3B, UBE3D, UBR7, UBXN11, UCHL1, UCN2, UCP2, UFM1, UGGT2, UGT2B4, UNC119B, UNC13C, UNC5A, UNC5D, UNKL, UQCC2, UQCR10, UROC1, USB1, USF2, USH2A, USP22, USP24, USP31, USP42, USP9X, UTP14A, UTP14C, UTP6, VAMP2, VAT1, VCP, VEGFA, VGF, VN1R1, VPS13A, VPS13C, VPS29, VPS37A, VPS37B, VPS52, VRK1, VTI1A, WAC, WASL, WBP2, WDFY1, WDR13, WDR37, WDR43, WDR45, WDR59, WDR62, WFDC1, WFS1, WIPF3, WWP1, XIAP, XPR1, YAE1, ZAP70, ZBTB11, ZBTB16, ZBTB3, ZC2HC1C, ZCCHC14, ZCRB1, ZFP36L1, ZFTRAF1, ZFYVE21, ZHX1-C8orf76, ZIM2, ZMAT4, ZMIZ1, ZMYND11, ZNF100, ZNF107, ZNF117, ZNF138, ZNF141, ZNF160, ZNF195, ZNF2, ZNF212, ZNF227, ZNF235, ZNF251, ZNF253, ZNF254, ZNF257, ZNF273, ZNF275, ZNF277, ZNF3, ZNF311, ZNF324, ZNF324B, ZNF347, ZNF35, ZNF383, ZNF385B, ZNF385D, ZNF397, ZNF429, ZNF43, ZNF430, ZNF431, ZNF454, ZNF462, ZNF479, ZNF48, ZNF486, ZNF492, ZNF493, ZNF506, ZNF511, ZNF513, ZNF521, ZNF583, ZNF593, ZNF595, ZNF626, ZNF628, ZNF652, ZNF653, ZNF66, ZNF675, ZNF676, ZNF678, ZNF679, ZNF680, ZNF681, ZNF682, ZNF695, ZNF706, ZNF707, ZNF708, ZNF714, ZNF716, ZNF718, ZNF724, ZNF726, ZNF727, ZNF728, ZNF730, ZNF732, ZNF735, ZNF736, ZNF737, ZNF746, ZNF777, ZNF786, ZNF804B, ZNF839, ZNF85, ZNF90, ZNF92, ZNF93, ZNF98, ZNFX1, ZNG1A, ZNG1B, ZNG1E, ZNG1F, ZNHIT6, ZNRF2, ZXDA, ZXDB

Column: 12864_2021_7505_MOESM1_ESM.xlsx-Supp_T4_archaic_modern_human-Supplementary_table_4_Gene_lists_from_Zanella_et_al_2019_S2_A_Significant_genes_in_human_evolution; 12864_2021_7505_MOESM1_ESM.xlsx-Supp_T4_archaic_modern_human-Unnamed_7; 12864_2021_7505_MOESM1_ESM.xlsx-Supp_T4_archaic_modern_human-Unnamed_14
Genes (1138): ABCA1, ABCA9, ABHD14B, ABHD3, ACCSL, ACKR1, ACP5, ACSM5, ACSS1, ACTN1, ADA, ADAM33, ADAMTS1, ADAMTS10, ADAMTS15, ADAMTS4, ADAMTS7, ADAMTS8, ADARB2, ADCY4, ADCYAP1, ADD3, ADGRA2, ADGRD1, ADGRL4, ADIRF, ADM, ADPRH, ADPRHL1, AEBP1, AFAP1L1, AFF1, AGMO, AGT, AGTRAP, AHNAK, AIF1, AIFM3, AK5, AK8, ALDH1A1, ALDH1A2, ALDH1A3, ALDH3B1, ALDH4A1, ALX1, ALX3, ANGPT4, ANTKMT, ANTXR2, ANXA2, ANXA3, ANXA4, ANXA8L1, AOX1, APCDD1, APLNR, APOA1, APOD, APOE, APOLD1, AQP4, ARAP1, ARHGAP25, ARHGAP26, ARHGAP28, ARHGAP29, ARHGAP31, ARHGAP4, ARHGEF3, ARHGEF40, ARRDC2, ARSD, ARSG, ARSL, ASAP3, ASIP, ASPA, ATG4C, ATOH8, ATP13A4, ATP1A2, ATP1B2, ATP1B3, ATP2A3, ATP6V0C, AURKB, B4GALT1, BACE2, BAG3, BAIAP2, BAMBI, BBOX1, BCAM, BCAT2, BCL2L1, BCL7C, BDNF, BGN, BICC1, BMP4, BMP5, BMP6, BMP7, BNC2, BOC, BRI3, BST2, BTBD10, C16orf89, C17orf113, C1D, C1QTNF1, C1QTNF5, C1QTNF7, C1R, C1S, C1orf115, C1orf53, C1orf54, C2CD4B, C2CD4D, C3, C3AR1, C4A, C7, CA5B, CALCR, CAMK1G, CAPN6, CARHSP1, CASKIN2, CASP6, CASQ2, CAVIN2, CAVIN3, CBLN1, CBLN2, CBS, CCDC13, CCDC137, CCDC141, CCDC148, CCDC190, CCKBR, CCL14, CCN1, CCN3, CD109, CD14, CD248, CD302, CD38, CD63, CD68, CD81, CD9, CD93, CD99, CDC42EP1, CDC42EP2, CDC42EP4, CDCA7L, CDH1, CDH12, CDH13, CDH5, CDH7, CDKN1B, CDKN1C, CEMIP, CERCAM, CERS2, CFAP144, CFAP300, CFAP91, CFB, CFH, CFI, CHADL, CHCHD10, CHCHD6, CHGB, CHI3L1, CHMP4C, CHST14, CHST8, CHST9, CIMAP1D, CKB, CLCF1, CLDN11, CLDN19, CLDN5, CLEC3B, CLIC1, CLIC4, CLIP1, CLMB, CLU, CLVS2, CMTM5, CMTM7, CNGB1, CNKSR3, CNN2, CNP, CNR1, CNTFR, COL11A1, COL11A2, COL12A1, COL13A1, COL14A1, COL18A1, COL1A1, COL1A2, COL20A1, COL2A1, COL3A1, COL4A1, COL5A2, COL6A1, COL6A2, COL8A1, COL8A2, COLEC12, CORT, COX7A1, CPAMD8, CPNE2, CPXM1, CPZ, CRABP1, CRABP2, CREB5, CRHBP, CRIP1, CRISPLD1, CRISPLD2, CROCC, CRTAP, CSPG4, CST6, CTDSP1, CTF1, CTNNAL1, CTSV, CTXN3, CX3CR1, CXCL12, CXCR4, CYBA, CYP1B1, CYP27A1, CYP4V2, CYSRT1, DAB2, DACT2, DAW1, DBI, DBX2, DCHS1, DCLK1, DCN, DDAH2, DDC, DDO, DGKG, DHCR7, DIO2, DIPK1B, DIPK1C, DLL1, DLL4, DMGDH, DMP1, DNAJA1, DNAJB5, DNAJC3, DNPH1, DOCK5, DOCK6, DPF1, DPP4, DRD2, DRD5, DSE, DSG2, DSP, DUSP1, DUSP6, E2F1, ECEL1, ECSCR, EDN1, EEF2K, EFCC1, EFEMP1, EFNA3, EFNA4, EFNB1, EFR3B, EFS, EGR2, EGR3, EGR4, ELAVL2, ELN, ELOVL2, EMILIN1, EMP3, ENG, ENOSF1, ENPP5, ENTREP1, EPHA3, EPHA4, EPHB4, EPHX1, EPHX2, EPOR, EPPK1, EPSTI1, ERC2, ERCC4, ERMN, ESAM, ETNPPL, EVA1B, EVC2, EYA1, EYA2, F10, F2R, F2RL1, F3, FA2H, FABP3, FABP5, FAM163A, FAM167A, FAM181B, FAM228B, FAM229A, FBLN1, FBLN2, FBLN5, FCER2, FCGR2B, FCGRT, FGFR1, FGFR2, FGFR3, FGFRL1, FGR, FHOD1, FIBIN, FKBP10, FKBP14, FKBP5, FLI1, FLNA, FLT1, FLT3LG, FLVCR1, FMOD, FN1, FNDC3B, FOLR2, FOSL2, FOXC1, FOXC2, FOXD2, FOXF1, FOXF2, FOXO1, FREM1, FREM2, FRMD4B, FRZB, FSTL5, FTL, FUCA1, FUCA2, FZD1, FZD10, FZD2, FZD7, FZD8, GAB1, GABRA3, GABRG2, GAD2, GADD45B, GALNT18, GALNT9, GAREM2, GATA2, GBP5, GCNT4, GDA, GDF1, GFAP, GFRA2, GFRA3, GJA1, GJB1, GJB2, GJB6, GJC2, GLI1, GLI2, GLI3, GLIS2, GLT8D2, GLTP, GMFG, GNA14, GNAL, GNB3, GNG11, GNPTG, GOLGA7B, GPR22, GPR37, GPR37L1, GPRC5A, GPRC5C, GPT, GPX3, GPX7, GPX8, GRAMD1B, GREM1, GRIN2A, GRIN2C, GRP, GSN, GSTA2, GSTA3, GSTM1, GSTM3, GSTP1, GSTT1, GSTT2, GULP1, GYPC, H3-3A, HACD4, HAPLN2, HAPLN3, HBB, HCLS1, HCRTR1, HDAC1, HDAC5, HECTD2, HEPACAM, HEPH, HEY2, HHATL, HHEX, HHIP, HHIPL1, HIC1, HIF1A, HLA-DOB, HMG20B, HMOX1, HOMER1, HOMER3, HPCAL1, HR, HS6ST3, HSD17B6, HSF4, HSPA1A, HSPH1, HYAL1, ID1, ID3, ID4, IDNK, IER5L, IFI27, IGF2, IGFBP2, IGFBP4, IGFBP7, IGSF10, IGSF3, IGSF9B, IL12RB1, IL20RA, INAFM1, INHBA, INHBB, INKA2, INPPL1, ISLR, ISM1, ISYNA1, ITGB3, ITGB4, ITGB5, ITGBL1, ITIH2, ITPKA, ITPKB, JAG1, JAM2, JAZF1, JUNB, JUP, KALRN, KANK2, KBTBD12, KCNB1, KCNE4, KCNE5, KCNG2, KCNJ10, KDELR3, KDR, KIAA0319, KIAA1755, KIF7, KIT, KLF2, KLF4, KLF5, KLHDC8B, KLHL25, KLHL29, KLK10, KRT19, KRT8, KRT80, KYAT1, LAMA1, LAMA2, LAMB1, LAMB2, LAPTM5, LARGE1, LAT2, LCAT, LDB3, LDHA, LGALS9, LGI4, LGR6, LIFR, LINGO1, LIPG, LLGL1, LMCD1, LONRF3, LOXL1, LPAR1, LPIN3, LRATD1, LRFN2, LRIG1, LRIG3, LRP10, LRP5, LRRC17, LRRC55, LRRC61, LRRTM4, LTC4S, LTN1, LUM, LY75, LZTS2, MAGI1, MAGT1, MAL, MAP3K11, MAP3K6, MAP3K8, MAPK13, MAPK6, MARVELD1, MAS1, MASP1, MC4R, MCHR1, MCRIP2, MCTP1, MCUB, MDFI, MDFIC, MDFIC2, MEIS1, MESP1, MET, METRN, METRNL, METTL27, MFAP2, MFAP5, MGAT5, MGP, MGST1, MGST2, MICALL1, MICALL2, MID1IP1, MISP3, MKNK2, MLC1, MLLT11, MMP14, MMP2, MMP28, MNS1, MOXD1, MR1, MRC2, MRPL57, MS4A8, MSI1, MSLN, MSMO1, MSX1, MSX2, MT1E, MT2A, MT3, MUSK, MUSTN1, MX1, MXRA8, MYCL, MYL12A, MYL9, MYO1C, MYO1E, MYOF, MYOZ1, MYRF, MZT2B, NACC2, NAGK, NAIP, NAPRT, NAT1, NDRG2, NEB, NEDD4, NEDD9, NELL1, NELL2, NES, NEUROD2, NEUROD6, NFATC1, NFATC4, NFE2L3, NFKBIZ, NGFR, NHERF1, NHSL1, NICOL1, NID1, NID2, NKD1, NKX2-2, NKX2-8, NKX6-2, NNAT, NOCT, NOD2, NOL10, NOL3, NOTCH1, NOTCH2, NOTCH3, NOTUM, NPPC, NPTX2, NPY, NR2F2, NR3C1, NR4A1, NR4A3, NRARP, NRN1, NSG2, NT5DC2, NTN3, NUDT21, NWD1, NXPE3, NYNRIN, OAF, OCLN, OGN, OLFML1, OLFML2A, OLFML3, OLIG1, OLIG2, OOSP2, OPALIN, OPRK1, OSR1, OTOF, OTOP1, OTOR, OTOS, OTX1, OXCT1, P2RX5, P2RY2, P3H3, PAK3, PALLD, PAMR1, PANX1, PAPLN, PAQR7, PAQR8, PARD6G, PARM1, PBXIP1, PCDHA4, PCOLCE, PCSK1, PCSK1N, PCSK2, PDE4D, PDE6A, PDE6G, PDGFC, PDGFRB, PDGFRL, PDK4, PDLIM4, PDP1, PDPN, PEBP4, PEG10, PER2, PERP, PGF, PGM2L1, PGM5, PHGDH, PHLDB2, PHYHD1, PI16, PIPOX, PITX3, PLA2R1, PLAC9, PLAT, PLAU, PLCD3, PLD2, PLD4, PLEKHG3, PLEKHG5, PLEKHG6, PLEKHH2, PLEKHH3, PLEKHO2, PLIN3, PLLP, PLPP3, PLPPR4, PLXNB1, PLXNB3, PMP22, PNMA8A, PNOC, PNRC2, POSTN, PPDPF, PPL, PPP1R14A, PPP1R14C, PPP1R15A, PPP1R1B, PPP1R3B, PPP1R3C, PRDX1, PRELP, PRICKLE2, PRKD2, PRODH, PROS1, PROSER2, PRR5L, PRSS12, PSD3, PSEN1, PTCH1, PTGR1, PTGS2, PTHLH, PTK7, PTPN6, PTPRN, PVR, PYGM, QPRT, QSOX1, RAB34, RAB3B, RAB3C, RAB3D, RAB3IL1, RAB7B, RADIL, RAMP1, RAMP2, RANBP3L, RARG, RARRES1, RARRES2, RASAL1, RASL12, RASSF5, RBM38, RBM43, RCAN1, RECK, REEP6, RELL1, RELN, REM1, RFTN1, RFX2, RGR, RGS1, RGS14, RGS4, RGS8, RHBDL2, RHOC, RHOG, RHOJ, RHOU, RIMBP2, RNASE4, RNPEPL1, ROBO2, ROR2, RORC, RPL39, RPRM, RPS27, RPS28, RPS29, RPS3A, RUBCNL, RYR1, S100A1, S100A11, S100A13, S100A14, S100A16, S100A4, S1PR1, S1PR5, SAA1, SACS, SALL1, SALL3, SAPCD2, SARDH, SBSPON, SCARA3, SCARA5, SCARF2, SCD, SCG2, SCN3A, SCN3B, SCRG1, SDC4, SDHC, SDK2, SDSL, SEC14L5, SEC61A1, SEL1L3, SELENBP1, SELENOM, SELENOO, SEMA3B, SEMA3G, SEMA6A, SERINC2, SERPINB1, SERPING1, SERPINH1, SERTAD3, SEZ6, SFRP4, SFRP5, SGCA, SGK1, SH2B2, SH3RF2, SHBG, SIVA1, SIX2, SLA, SLAIN1, SLC12A7, SLC13A3, SLC13A4, SLC13A5, SLC14A1, SLC16A12, SLC16A3, SLC16A9, SLC17A7, SLC1A4, SLC20A2, SLC22A1, SLC22A16, SLC22A6, SLC22A8, SLC24A2, SLC25A1, SLC25A24, SLC26A2, SLC27A1, SLC29A3, SLC2A12, SLC2A13, SLC2A4RG, SLC30A5, SLC35D2, SLC35G1, SLC37A2, SLC38A3, SLC38A5, SLC39A8, SLC40A1, SLC41A1, SLC43A1, SLC47A1, SLC5A11, SLC5A5, SLC5A6, SLC6A12, SLC6A13, SLC7A11, SLC7A2, SLC7A8, SLC9A2, SLCO2A1, SLCO2B1, SLIT2, SLITRK1, SMIM1, SMO, SMPD3, SNCA, SNCAIP, SNRNP70, SNTA1, SNX18, SOX10, SOX17, SOX21, SPACDR, SPATA20, SPC24, SPHK1, SPON2, SPRY1, SQOR, SREBF1, SRGN, SRPX, SS18, SSPN, SSTR2, ST6GALNAC2, STAR, STEAP1, STEAP3, STING1, STK17A, STK3, STK31, STMN1, STRA6, SV2C, SVIL, SWAP70, SYNJ2, SYNPO2L, SYNPR, SYT17, SYT4, SYT6, TACC1, TAFA1, TAFA2, TAGLN2, TAMALIN, TBX18, TBX19, TCF7L1, TCF7L2, TCIM, TF, TFAP2B, TFPI2, TGIF2, TGM2, THBD, THBS2, THEM5, THSD1, THSD4, TINAGL1, TJP2, TLR3, TM4SF1, TMBIM1, TMC7, TMEM119, TMEM125, TMEM144, TMEM220, TMEM256, TMEM278, TMEM37, TMEM51, TMEM61, TMEM97, TMOD4, TNC, TNFRSF10D, TNFSF10, TNFSF13, TNNI1, TNS1, TOB1, TOB2, TOX, TP53I13, TPM2, TPRA1, TRIL, TRIM34, TRIM38, TRIM47, TRIM8, TRMT44, TRPV3, TSC22D4, TSKU, TSPAN1, TSPAN15, TSPAN33, TSPAN4, TST, TTC23, TTR, TTYH1, TTYH2, TUBA1B, TUBB2A, TUBB3, TUBB6, TULP3, TWIST1, TWIST2, TXNIP, TYRP1, UACA, UBC, UCP2, UGT8, UHRF1, UNC5B, UNC79, UNC93B1, USHBP1, USP53, VAMP5, VCAM1, VCAN, VCL, VGF, VGLL2, VIM, VIP, VIT, VSTM1, VWA1, VWF, WDR86, WFDC2, WFIKKN2, WNT16, WNT6, WNT7B, WSCD2, WWTR1, XBP1, YAP1, YWHAZ, ZAP70, ZBTB16, ZBTB20, ZC3H12A, ZDHHC22, ZFP36L1, ZHX2, ZIC1, ZIC2, ZIC4, ZIC5, ZNF189, ZNF239, ZNF3, ZNF300, ZNF385C, ZNF395, ZNF423, ZNF436, ZNF444, ZNF580, ZNF786, ZNRF3, ZSCAN31
